Paper: PMC10650363
Gene lists read by software from the paper's tables and supplementary files (Rummagene). Names were converted to human gene symbols, whatever the organism studied; row order is not kept.

Column: tkad023.nxml--Unnamed_0
Caption: was employed as a reference gene. The list of primer sequences is provided in **Table 2**  Quantitative reverse transcription-polymerase chain reaction primersHumanYTHDF2β-actinIL-6RJAK2STAT1HMGB1GAPDH
Genes (6): GAPDH, HMGB1, IL6R, JAK2, STAT1, YTHDF2
